Paper: PMC4823931 (part 1 of 6)
Gene lists read by software from the paper's tables and supplementary files (Rummagene). Names were converted to human gene symbols, whatever the organism studied; row order is not kept.

Column: cddis20161x4.xls-a-Gene_Symbol
Caption: Click here for additional data file
Genes (2347): AAMDC, AASS, ABCA6, ABCA8, ABCA9, ABCC3, ABCC4, ABCC9, ABCF2, ABHD17B, ABHD17C, ABHD2, ABHD4, ABL1, ABLIM1, ABR, ABRACL, ABRAXAS1, ABTB2, ACACA, ACAD9, ACAT2, ACCS, ACKR3, ACOT7, ACOT9, ACSL1, ACSL4, ACTA2, ACTB, ACTG1, ACTG2, ACTN1, ACTN4, ACTR10, ACTR1A, ACTR2, ACTR3, ACTRT3, ACVR2A, ACVR2B, ADAM19, ADAMTS12, ADAMTS3, ADAMTS4, ADAMTS5, ADAMTS9, ADARB1, ADD3, ADGRA2, ADGRG6, ADGRL4, ADHFE1, ADK, ADORA1, ADRA2C, ADSL, ADSS1, AFAP1L1, AFAP1L2, AFF3, AFF4, AGA, AGER, AGL, AGO1, AGPAT4, AGPS, AHCYL2, AHNAK, AIFM2, AIRIM, AJUBA, AK1, AK2, AK5, AKAP1, AKAP5, AKR1C1, AKR1C2, AKT2, ALDH1B1, ALDH1L1, ALDH2, ALDH3A2, ALDH3B1, ALDH4A1, ALDH6A1, ALDH8A1, ALG13, ALG14, ALKBH8, ALPK2, AMIGO2, AMOT, AMPH, ANAPC16, ANGEL1, ANGEL2, ANGPT1, ANGPTL2, ANKMY2, ANKRD10, ANKRD13A, ANKRD16, ANKRD35, ANKRD42, ANKZF1, ANLN, ANO4, ANP32A, ANPEP, ANTXR1, ANXA1, ANXA11, ANXA2, ANXA3, ANXA6, AOC2, AP1M2, AP1S1, AP2B1, AP2S1, AP4S1, APBA2, APH1A, APLF, APOBEC3F, APOBEC3G, APOE, APOL2, APOL3, APOL6, APPL1, APPL2, AQP8, ARB2A, ARF3, ARF6, ARG2, ARHGAP18, ARHGAP22, ARHGAP23, ARHGAP24, ARHGAP29, ARHGAP31, ARHGAP35, ARHGAP6, ARHGDIB, ARHGEF19, ARHGEF2, ARHGEF26, ARHGEF6, ARID5B, ARL17A, ARMC6, ARNT2, ARPC1B, ARPC2, ARPC4, ARPC5, ARSG, ARSJ, ARSK, ASAH1, ASAP2, ASB1, ASB8, ATF5, ATF6, ATF7IP, ATG10, ATG7, ATL2, ATL3, ATOH8, ATP13A3, ATP1B1, ATP2A2, ATP2B1, ATP2C1, ATP6V0B, ATP8B1, ATP9A, ATPSCKMT, ATXN1, ATXN10, AUH, AUP1, AVPI1, AXIN2, AXL, B3GALNT1, B4GALT3, B9D1, BAG2, BAMBI, BBS2, BCAP29, BCAT1, BCCIP, BCKDHB, BCKDK, BCL10, BCL2L11, BCL2L13, BCL6, BCL7A, BCL7C, BCLAF3, BDKRB1, BEND6, BEX2, BHMT2, BID, BLOC1S1, BLOC1S2, BLVRA, BMAL2, BMP1, BMP2, BMP2K, BMP6, BMPER, BMPR1A, BMPR2, BNC2, BOK, BORCS7, BORCS8, BPHL, BPNT1, BPNT2, BRCC3, BSG, BST1, BTBD10, BTBD3, BTBD7, BTG1, BTN3A3, C12orf43, C12orf75, C14orf93, C15orf61, C16orf46, C17orf58, C1GALT1C1, C1QTNF7, C1orf21, C1orf54, C2CD2L, C3, C3orf38, C5orf24, C6orf136, C8orf34, C8orf58, C9orf72, CAB39L, CABLES2, CACNA1A, CACNA1G, CACNA1H, CACYBP, CALD1, CALHM2, CALHM5, CALHM6, CAMK1, CAMK2G, CAMKK1, CAMLG, CAMSAP2, CAND2, CAP1, CAP2, CAPG, CAPN2, CAPN7, CAPNS1, CAPRIN1, CAPZA1, CARD6, CARD8, CARD9, CARHSP1, CASD1, CASK, CASP8, CAT, CAV1, CAV2, CAVIN1, CAVIN2, CAVIN3, CBR3, CBS, CBX5, CC2D2A, CCBE1, CCDC102A, CCDC117, CCDC167, CCDC50, CCDC68, CCDC69, CCDC71, CCDC8, CCDC80, CCDC81, CCDC88A, CCDC90B, CCDC92, CCL2, CCN4, CCND1, CCNL2, CCNY, CCT2, CD109, CD1D, CD200, CD24, CD44, CD58, CD59, CD68, CD83, CDC14B, CDC16, CDC37L1, CDC42, CDC42BPA, CDC42EP3, CDC42EP5, CDCA7L, CDH11, CDH2, CDK6, CDKN1B, CDKN1C, CDKN2A, CDKN2B, CDR2, CDS2, CEBPA, CEBPB, CEBPD, CEBPG, CELSR2, CEMIP2, CENPI, CENPU, CEP112, CEP128, CEP15, CEP350, CEP41, CEP44, CEP55, CEP57, CEP78, CEP89, CERKL, CERS6, CERT1, CES2, CFD, CFH, CFI, CFL2, CGA, CHD1L, CHD3, CHD4, CHEK1, CHGB, CHML, CHMP1A, CHMP1B, CHMP6, CHN1, CHRDL1, CHST11, CHST7, CHSY1, CILK1, CIMAP1B, CKAP2, CKB, CLCN5, CLDN11, CLDND1, CLDND2, CLEC2B, CLHC1, CLIC1, CLIC3, CLIC4, CLIP3, CLK1, CLMB, CLN5, CLN8, CLTC, CLU, CMIP, CMKLR2, CMTM3, CNBP, CNN2, CNN3, CNNM3, CNOT6L, CNPY4, CNTLN, CNTN3, CNTN4, COA5, COA6, COASY, COBLL1, COCH, COL11A1, COL15A1, COL18A1, COL1A1, COL3A1, COL5A1, COL5A2, COMMD1, COMMD4, COMMD7, COMMD9, COMP, COPG2, COPRS, COPS6, COPZ2, COQ10B, COQ3, COQ6, COQ8A, CORO1C, CORO2B, COTL1, COX20, CPA4, CPEB4, CPPED1, CPSF6, CPT1A, CRACR2A, CRADD, CREB3L1, CREBRF, CREBZF, CREG1, CRELD1, CREM, CRISPLD2, CRLF1, CRLF3, CROT, CRTAP, CRTC3, CRY1, CRYL1, CRYZ, CRYZL1, CSGALNACT1, CSGALNACT2, CSNK2A2, CST2, CSTB, CSTPP1, CTDSPL, CTH, CTHRC1, CTNNAL1, CTNNBIP1, CTPS2, CTSC, CTSD, CTSF, CTSZ, CTTN, CTTNBP2NL, CUL4B, CUX1, CWF19L2, CXCL8, CXCR4, CYB5B, CYB5R2, CYFIP2, CYP1A1, CYP1B1, CYP27A1, CYP2U1, CYP4V2, CYRIB, DAP, DAPK3, DARS2, DBI, DBN1, DBNL, DBT, DCAF13, DCAF16, DCAF6, DCBLD2, DCLK2, DCP1A, DCTN5, DCTPP1, DCUN1D4, DCXR, DDA1, DDAH1, DDAH2, DDHD1, DDHD2, DDIAS, DDX60, DDX60L, DEF8, DENND1B, DENND2B, DENND5B, DENR, DEPDC7, DEPP1, DERL1, DESI1, DFFA, DGKE, DGKZ, DHCR24, DHCR7, DHFR, DHRS1, DHRS12, DHRS3, DHX57, DHX9, DIAPH1, DIAPH3, DIO2, DIPK2A, DIRAS2, DLC1, DLD, DLG1, DLG3, DLG5, DMAP1, DMKN, DMXL1, DNAH14, DNAJB1, DNAJB9, DNAJC1, DNAJC15, DNAJC17, DNAJC18, DNAJC24, DNAJC30, DNAJC7, DNALI1, DNER, DNM1, DNMBP, DOCK1, DOCK10, DOCK2, DOCK6, DOCK7, DOCK9, DOP1B, DPH2, DPYSL3, DR1, DRAM1, DRAM2, DRAP1, DROSHA, DSEL, DTD1, DTNA, DTX3L, DUSP16, DUSP4, DYNC1LI1, DYNLL1, DYNLT2B, DYRK2, DZIP3, E2F7, EAF2, EBNA1BP2, ECD, ECHDC2, ECHS1, EDA2R, EDEM1, EDNRA, EDNRB, EEF1AKMT2, EEIG2, EFCAB11, EFHD2, EFNA3, EFNB2, EGFR, EGR3, EHBP1L1, EHD1, EHD2, EHD3, EHD4, EIF1AX, EIF2AK3, EIF2S3, EIF5B, EIF6, EIPR1, ELOVL1, ELOVL6, ELP6, EMC8, EMILIN1, EMILIN2, EML1, EML4, EMP1, EMP3, ENAH, ENC1, ENO3, ENSA, EPHB4, EPHB6, EPHX1, EPS8L2, EPYC, ERAP1, ERAP2, ERBIN, ERCC1, ERCC2, ERCC8, EREG, ERF, ERG28, ERLIN2, ESCO2, ESRRA, ESYT1, ESYT2, ETNK1, ETNK2, ETS1, EVA1A, EVA1C, EWSR1, EXD2, EXO5, EXOC6, EXOC7, EXOG, EXT1, EXTL2, EZH2, EZR, F2R, F2RL1, FAABTP, FABP4, FABP5, FADD, FAIM, FAM111B, FAM117B, FAM120C, FAM131A, FAM13A, FAM161A, FAM167A, FAM171A1, FAM174A, FAM185A, FAM20A, FAM219B, FAM241A, FAM24B, FAM43A, FAM53B, FAM89A, FANCL, FANCM, FAP, FAR2, FAS, FAT3, FAT4, FBLIM1, FBLN1, FBN2, FBXL2, FBXO21, FBXO28, FBXO32, FBXO45, FBXO9, FCHSD1, FDPS, FDX2, FECH, FER, FERMT1, FERMT2, FERRY3, FGF1, FGF5, FGF7, FGF9, FGFR1, FGFR1OP2, FHL1, FHL3, FHOD1, FHOD3, FIBIN, FIBP, FIGNL1, FILIP1L, FJX1, FKBP14, FKBP1A, FKBP7, FLII, FLNA, FLNB, FLNC, FLOT2, FLT1, FMN2, FMOD, FN1, FNBP1, FNBP4, FNDC3A, FOSL2, FOXD1, FOXF1, FOXL1, FOXO1, FOXP1, FOXQ1, FOXRED2, FRAT2, FREM2, FRMD4A, FRMD6, FSTL3, FSTL4, FUBP1, FUOM, FUS, FYN, FYRD1, FZD5, FZD7, FZR1, GAA, GAB2, GABARAPL1, GADD45GIP1, GAL3ST4, GALE, GALNT10, GALNT15, GALNT6, GAR1, GATAD1, GATB, GATC, GATD1, GBP1, GBP2, GBP3, GBP4, GCAT, GDAP1, GDF15, GFOD2, GFPT1, GFPT2, GFRA1, GFUS, GGACT, GGT5, GHR, GID4, GIGYF2, GINS3, GINS4, GIPC1, GIT2, GJC1, GK, GLCCI1, GLG1, GLIPR1, GLIS1, GLIS3, GLO1, GLRX3, GLUL, GMFB, GNAI1, GNAI2, GNAI3, GNB4, GNG2, GNG4, GNPDA1, GNPNAT1, GOLT1B, GORASP1, GOT1, GPALPP1, GPATCH2, GPC6, GPD2, GPR137B, GPR153, GPR183, GPX3, GRAMD1A, GRAMD1C, GRIA4, GRSF1, GSDMB, GSE1, GSKIP, GSS, GTF2H1, GTF2H3, GTF2H5, GTF2IRD1, GTF3A, GTF3C6, GTPBP8, GUSB, GXYLT1, H2AC25, H6PD, HACD1, HACD4, HAGH, HAMP, HAND2, HAPLN3, HARS1, HAS2, HAUS3, HBP1, HDAC1, HDAC4, HDAC6, HDAC8, HDAC9, HDDC2, HDX, HEBP2, HECA, HEG1, HELLS, HENMT1, HES4, HES6, HFE, HHAT, HIPK2, HIPK3, HLA-A, HLA-C, HLA-E, HLCS, HLX, HMCN1, HMGB1, HMGCS1, HMGN3, HNMT, HNRNPA1, HNRNPA3, HNRNPD, HNRNPM, HNRNPU, HOMER3, HOXA4, HOXA5, HPD, HPRT1, HRAS, HRH1, HS6ST1, HSBP1, HSD11B1, HSD17B1, HSD17B10, HSF2, HSP90AA1, HSPB1, HSPB8, HSPBAP1, HTRA1, HTRA3, HYCC1, HYI, HYKK, IARS1, ID3, ID4, IDNK, IER5, IFI16, IFI27, IFI27L2, IFI35, IFI6, IFIT1, IFIT2, IFIT3, IFIT5, IFITM10, IFNGR1, IFRD1, IFT22, IFT25, IFT80, IFT88, IGDCC4, IGF1, IGF2BP3, IGFBP1, IGFBP4, IGFBP6, IKBIP, IKZF5, IL11, IL13RA2, IL15, IL17RC, IL1R1, IL20, IL33R, IL7R, ILF3, ILK, IMMP2L, INA, ING1, ING3, INHBE, INMT, INSR, INTS13, INTS4, INTS9, IPO5, IPO9, IQCK, IQGAP1, IRAG1, IRAK2, IRF1, IRF2BP2, IRS2, ISG15, ITFG1, ITGA3, ITGA4, ITGA5, ITGA6, ITGB1BP1, ITGBL1, ITM2B, ITPA, ITPR1, ITPRIP, ITSN1, IVD, JAG1, JARID2, JAZF1, JCAD, JHY, JMJD4, JMY, JPH1, JPT1, KAT8, KATNA1, KATNAL1, KAZN, KBTBD3, KBTBD6, KCNAB3, KCNE4, KCNH2, KCNJ14, KCNJ8, KCNK1, KCNK3, KCNMA1, KCTD10, KCTD15, KCTD9, KDM1B, KDM4A, KDR, KDSR, KHDC4, KHDRBS1, KHDRBS3, KHNYN, KIAA0319L, KIAA1328, KIAA1549L, KIF15, KIF1B, KIF21A, KIF26B, KIF3C, KIZ, KLF12, KLF15, KLF2, KLF3, KLF5, KLHL15, KLHL2, KLHL21, KLHL24, KLHL26, KLHL28, KLHL5, KLLN, KMT5A, KPNB1, KRABD4, KRAS, KRT18, KRT19, KRTAP1-5, KRTAP5-4, L1CAM, LACTB, LARP1B, LARP6, LASP1, LATS2, LAYN, LBH, LCLAT1, LDLR, LEAP2, LEFTY2, LEPR, LETMD1, LGALS3, LGMN, LIAS, LIMA1, LIMCH1, LIMD1, LIMS2, LIN52, LITAF, LLGL1, LMAN1, LMBR1, LMNA, LMO7, LONRF2, LOXL1, LOXL4, LPAR1, LPCAT2, LPIN1, LRFN5, LRP4, LRP8, LRPAP1, LRRC1, LRRC14, LRRC17, LRRC23, LRRC49, LRRC58, LRRFIP1, LRRN4CL, LSAMP, LSMEM1, LSS, LTBP1, LXN, LY96, LYPD3, LYRM2, LYSMD2, LZIC, MACIR, MAFB, MAFG, MAFK, MAGED2, MAGOHB, MAMLD1, MAN1A2, MAN2A2, MAN2B1, MANBA, MANSC1, MAOA, MAOB, MAP1A, MAP1B, MAP1S, MAP3K20, MAP3K4, MAP3K7CL, MAP4, MAP4K5, MAP7, MAP7D3, MAP9, MAPDA, MAPK10, MAPK12, MAPK13, MAPK1IP1L, MAPK4, MAPKAP1, MAPRE2, MASP1, MAT2A, MAVS, MB21D2, MBD2, MBD4, MBOAT2, MBOAT7, MCC, MCEE, MCM10, MCUB, ME1, ME3, MEAK7, MED7, MEDAG, MEF2C, MELK, MEST, MET, METRNL, METTL25B, METTL2B, METTL6, MEX3A, MFAP2, MFSD1, MFSD2A, MGARP, MGLL, MGMT, MGST2, MIA2, MIA3, MIB1, MICA, MICAL1, MICAL2, MICU2, MIF4GD, MILR1, MKKS, MKX, MLH1, MLLT11, MLPH, MMD, MMP10, MMP14, MMP2, MMP3, MMS22L, MOB3A, MOB3B, MOGS, MORC4, MOV10, MPDU1, MPRIP, MPZL1, MPZL3, MR1, MRGPRF, MRPL1, MRPL11, MRPL15, MRPL23, MRPL28, MRPL43, MRPS25, MRPS7, MRRF, MRS2, MSH2, MSMO1, MSN, MSRA, MSRB2, MSRB3, MT1A, MT1F, MT1G, MT1H, MT1M, MT1X, MT3, MTA3, MTCH2, MTF2, MTHFD2L, MTMR1, MTMR11, MTRF1L, MXD1, MXRA5, MYADM, MYEF2, MYH10, MYL12A, MYL6, MYL6B, MYL9, MYLIP, MYLK, MYO1B, MYO1C, MYO5A, NAAA, NACAD, NAP1L1, NAV1, NAXD, NBN, NCALD, NCBP1, NCBP3, NCDN, NCOA1, NDEL1, NDRG1, NDRG3, NDST1, NDUFB7, NDUFS2, NECAP2, NEDD1, NEDD4L, NEDD9, NEFL, NELFCD, NEO1, NES, NET1, NEU1, NEXN, NF1, NF2, NFATC2, NFATC4, NFE2L3, NFIL3, NFKB1, NFKBIA, NFKBIE, NFYB, NHLRC1, NHLRC3, NIBAN1, NIBAN2, NICN1, NID1, NIN, NIP7, NIPA1, NIPSNAP1, NIPSNAP3A, NKD2, NLRC5, NLRP1, NME4, NMI, NMNAT2, NMT2, NOAZFP, NOL9, NOTCH1, NOX4, NPC1, NPC2, NPR1, NPR3, NPRL3, NPTX1, NR2C2AP, NR4A1, NR4A2, NR4A3, NRAS, NREP, NRIP3, NRXN3, NSD1, NSUN2, NT5C2, NT5M, NTAN1, NTN4, NUAK1, NUBPL, NUCKS1, NUFIP2, NUP107, NUP62, NUP88, NUPR1, NXPE3, OAS3, OAZ2, OBSL1, OCEL1, OCIAD2, ODF2L, OGG1, OLFML3, OLR1, OPTN, OR2M7, ORAI2, OSBPL3, OSGIN2, OSMR, OSR2, OTUD1, OTULIN, OVGP1, OXA1L, OXCT1, OXNAD1, OXSR1, OXTR, P2RX4, P2RY14, P3H2, P4HA3, P4HTM, PABPC4, PABPC4L, PAF1, PAFAH1B3, PAGR1, PAIP1, PAK1, PALLD, PALM2AKAP2, PAN2, PAN3, PANK1, PANX1, PAOX, PAPOLA, PAPPA, PAPSS1, PAPSS2, PARD6G, PARM1, PARP1, PARP14, PARP3, PARP9, PARVA, PAWR, PAXBP1, PBDC1, PBRM1, PBX1, PC, PCBD2, PCBP4, PCDH10, PCDH7, PCID2, PCK1, PCLAF, PCMTD1, PCNX2, PCSK1, PCSK5, PCYT1A, PDCL3, PDE1C, PDE4B, PDE5A, PDE7A, PDE9A, PDGFA, PDGFC, PDGFRA, PDHA1, PDHB, PDK4, PDLIM2, PDLIM4, PDLIM5, PDLIM7, PDP1, PDSS1, PDXDC1, PDZD11, PDZD8, PDZRN3, PEAK1, PEAR1, PEG10, PENK, PERP, PEX10, PFDN1, PFKFB3, PFKFB4, PFKP, PFN1, PFN2, PGAP1, PGAP4, PGBD1, PGBD3, PGLS, PGM2L1, PGM3, PGM5, PGPEP1, PGRMC1, PHB1, PHGDH, PHKB, PHLDA2, PHLDB1, PHLPP2, PHPT1, PHTF1, PHTF2, PHYH, PI15, PID1, PIEZO1, PIF1, PIGA, PIGB, PIGF, PIGL, PIGM, PIGT, PIK3R1, PIM3, PIMREG, PIP4K2A, PIP4P1, PIP5K1C, PITPNB, PITPNC1, PITX1, PKD2, PKM, PLAAT4, PLAG1, PLAUR, PLCB1, PLCH1, PLCXD2, PLD1, PLEC, PLEKHA3, PLEKHA4, PLEKHG4, PLIN3, PLPP1, PLPP2, PLPP3, PLPPR4, PLS3, PLSCR1, PLXNA1, PM20D2, PMEPA1, PMVK, PNISR, PNKD, PNMA1, PNPLA4, PODXL, POLR1C, POLR3E, POLR3G, POLR3H, POLRMT, POP1, POSTN, PPARA, PPARG, PPARGC1A, PPAT, PPFIBP1, PPFIBP2, PPHLN1, PPIL1, PPIL6, PPIP5K1, PPM1A, PPM1F, PPME1, PPP1CA, PPP1R14B, PPP2R3A, PPP3CB, PPP4C, PPP4R1, PPP4R2, PPTC7, PRAG1, PRDM1, PRDM12, PRDM2, PRDM8, PRDX6, PRELID2, PREPL, PRG2, PRICKLE1, PRICKLE3, PRIM2, PRKAB2, PRKAG2, PRKAR1A, PRKAR2B, PRL, PRMT1, PRMT2, PRMT7, PROCR, PROK1, PROSER2, PRPS2, PRR13, PRR16, PRR5L, PRRG1, PRSS23, PRSS3, PRSS35, PRSS53, PRTFDC1, PRUNE1, PRXL2A, PRXL2C, PSAT1, PSEN2, PSMA1, PSMB10, PSMB7, PSMB9, PSMC3, PSMD14, PSMD2, PSME2, PSME3, PSPC1, PSPH, PSTK, PSTPIP2, PTGER4, PTGES, PTGFR, PTGFRN, PTGR3, PTGS1, PTHLH, PTMS, PTP4A1, PTPN9, PTPRB, PTPRD, PTPRF, PTPRG, PTPRM, PTPRN, PUS7L, PWP1, PWWP3B, PXMP2, PXN, PXYLP1, PYCARD, PYROXD1, QDPR, QKI, QPRT, QTMAN, RAB20, RAB21, RAB31, RAB35, RAB38, RAB3A, RAB3B, RAB8A, RAB9B, RABEP1, RABEP2, RABGAP1L, RAC1, RAC2, RAD18, RAD23B, RAD51B, RAD52, RALB, RALGDS, RALGPS2, RAMP1, RAN, RANBP3, RAP1GDS1, RAPH1, RASA1, RASAL2, RASD1, RASL10B, RASL11B, RASSF2, RASSF4, RASSF8, RBBP6, RBBP9, RBKS, RBM3, RBM33, RBMS2, RBMS3, RBP4, RBPMS2, RCAN1, RCAN2, RCAN3, RCL1, REL, RELL1, REN, REX1BD, RFC3, RFX5, RGCC, RGS16, RGS20, RGS4, RHBDF1, RHEB, RHNO1, RHOB, RHOBTB2, RHOBTB3, RHOC, RHOJ, RIGI, RIMKLB, RIMS2, RIPOR3, RMI1, RMP64, RNF115, RNF13, RNF144A, RNF170, RNF182, RNFT1, RNLS, RNMT, ROGDI, RORA, RORB, RP2, RPAIN, RPL10L, RPL31, RPL32, RPL35A, RPP25, RPS14, RPS6KA2, RPS6KA6, RPS6KC1, RRAS2, RRP1, RRP1B, RRP7A, RSBN1, RSPO1, RSPO3, RSRC2, RSU1, RTKN2, RTN4, RUFY3, RUNX1T1, RWDD3, S100A10, S100A11, S100A13, S100A16, S100A3, S100A4, S1PR1, SALL1, SAMD12, SAMD3, SAMD9, SAMD9L, SAMHD1, SAT1, SAT2, SAXO4, SAXO6, SBSN, SC5D, SCARA5, SCD, SCFD1, SCLT1, SCML1, SCN9A, SCRG1, SCUBE3, SDC1, SDC3, SDC4, SDE2, SDHAF1, SDHAF4, SDK1, SEC14L1, SEC62, SECISBP2L, SEL1L3, SELENOP, SELENOW, SEMA3C, SEMA4F, SERP2, SERPINB6, SERPINB7, SERPINB8, SERPINB9, SERPINC1, SERPINE1, SERPINF1, SERPINH1, SERTAD3, SERTAD4, SESN1, SESTD1, SEZ6L2, SF3B3, SFPQ, SFRP1, SFT2D2, SGCD, SGCE, SGMS2, SGTB, SH2B3, SH2D4A, SH3BGR, SH3BGRL, SH3BGRL2, SH3BGRL3, SH3BP2, SH3BP4, SH3BP5, SH3D19, SH3PXD2A, SHB, SHC1, SHCBP1, SHFL, SHMT2, SHROOM3, SIAH2, SIK1, SIK2, SIK3, SINHCAF, SIX4, SKA2, SLC11A2, SLC12A2, SLC14A1, SLC15A2, SLC16A14, SLC16A3, SLC16A4, SLC16A6, SLC17A5, SLC18B1, SLC19A2, SLC19A3, SLC1A2, SLC22A17, SLC22A4, SLC23A2, SLC25A16, SLC25A19, SLC25A25, SLC25A33, SLC25A38, SLC25A43, SLC27A2, SLC2A12, SLC2A13, SLC2A6, SLC30A5, SLC30A6, SLC31A1, SLC35A2, SLC35B4, SLC35G1, SLC36A1, SLC37A3, SLC38A1, SLC38A4, SLC38A5, SLC38A6, SLC38A9, SLC39A11, SLC3A2, SLC40A1, SLC46A1, SLC47A1, SLC49A4, SLC4A2, SLC66A3, SLC6A6, SLC7A2, SLC7A6, SLC7A8, SLC9A7, SLCO2A1, SLCO3A1, SLF2, SLIT2, SMAD9, SMAGP, SMARCA1, SMARCE1, SMC3, SMC6, SMCO4, SMIM12, SMIM7, SMOX, SMPDL3A, SMS, SMTN, SMU1, SMURF1, SMURF2, SMYD2, SNAI2, SNAP25, SNF8, SNRNP25, SNRNP35, SNRPA1, SNRPD1, SNTB1, SNX13, SNX29, SNX31, SNX6, SNX7, SNX8, SOCS1, SOCS5, SOCS6, SP100, SP110, SPA17, SPAG4, SPATS2L, SPCS3, SPDL1, SPEG, SPICE1, SPIN3, SPOCD1, SPRED1, SPRYD3, SPSB3, SPTAN1, SPTBN1, SPTSSA, SPTY2D1, SREBF2, SRI, SRPX, SRR, SRSF1, SRSF2, SRSF3, SRSF5, SRSF6, SS18, SSBP3, SSBP4, SSR1, SST, SSTR1, SSX2IP, ST3GAL1, ST3GAL2, ST3GAL5, ST6GAL1, ST6GALNAC5, ST6GALNAC6, ST7L, STARD4, STAT5A, STAT5B, STAT6, STC1, STC2, STEAP3, STIL, STIMATE, STK10, STK16, STK17A, STK17B, STK3, STK39, STMN1, STMN3, STOM, STON1, STRA6, STRN, STX2, STXBP1, STXBP5, SUB1, SUDS3, SULF1, SULF2, SUMO3, SUPT7L, SUSD1, SUSD2, SUSD5, SUSD6, SVBP, SWAP70, SYCP2L, SYDE1, SYNC, SYNCRIP, SYNDIG1L, SYNE1, SYNE3, SYNGR2, SYNPO, SYNPO2, SYNPO2L, SYT11, SYTL5, SYVN1, TAB3, TADA2B, TADA3, TAF1B, TAF3, TAF5, TAF9B, TAGLN, TAGLN2, TANC1, TBC1D15, TBC1D19, TBC1D2B, TBC1D8, TBC1D9, TBCB, TBCE, TBCEL, TBL1XR1, TBL2, TBX3, TBXA2R, TCEA3, TCEAL7, TCF3, TCF7L1, TCF7L2, TCTA, TDP2, TDRP, TEAD2, TEAD3, TEFM, TEK, TENM4, TENT5B, TENT5C, TERF2IP, TES, TESK2, TET3, TEX261, TFAP2C, TFDP1, TFDP2, TFPI, TFPI2, TFPT, TGDS, TGFB1I1, TGFBR2, TGFBR3, TGIF1, TGIF2, THAP3, THBS1, THBS2, THBS3, THEM4, THEMIS2, THOC7, THY1, TIMP3, TIPARP, TIPIN, TLE2, TLE3, TLE6, TLN1, TLR4, TM4SF1, TMED4, TMEM106B, TMEM106C, TMEM120B, TMEM132A, TMEM135, TMEM140, TMEM14A, TMEM14B, TMEM154, TMEM165, TMEM167B, TMEM17, TMEM171, TMEM177, TMEM200A, TMEM208, TMEM234, TMEM237, TMEM245, TMEM38B, TMEM41B, TMEM44, TMEM50A, TMEM52B, TMEM54, TMEM59L, TMF1, TMOD1, TMOD2, TMOD3, TNC, TNFRSF19, TNFSF13B, TNFSF4, TNPO1, TNS1, TNS3, TOM1, TOMM34, TOMM40L, TOP6BL, TP53I3, TPCN1, TPD52L1, TPGS2, TPM1, TPM2, TPM3, TPM4, TPMT, TPP1, TPP2, TPRA1, TRA2A, TRA2B, TRABD2A, TRAF5, TRAK1, TRAK2, TRAM2, TRAPPC5, TRDMT1, TREM1, TRERF1, TRHDE, TRIB2, TRIM14, TRIM22, TRIM23, TRIM32, TRIM4, TRIM59, TRIM6, TRIM8, TRIO, TRIOBP, TRIP6, TRIQK, TRNAU1AP, TRNP1, TRO, TRPM3, TRPV2, TSC22D3, TSEN15, TSHZ3, TSKU, TSLIG1, TSPAN12, TSPAN17, TSPO, TTC14, TTC27, TTC28, TTC39C, TTC7B, TTF2, TTLL11, TTPAL, TUBA1A, TUBA1C, TUBB, TUBB2A, TUBB3, TUBB4B, TUBB6, TUBD1, TUBE1, TUBGCP3, TUFT1, TWF2, TWIST1, TWIST2, TXNDC16, TXNDC17, TXNDC9, TXNRD2, TYRO3, U2SURP, UACA, UBA6, UBE2J1, UBE2N, UBE2Q1, UBN2, UBOX5, UBXN8, UCHL1, UCHL3, UFD1, UGCG, UGP2, UHRF1, ULK1, UNC13A, UNC5CL, UPF1, UQCRC1, URB1, UROD, UROS, USP10, USP13, USP15, USP36, USP44, USP46, USP54, USP9X, UST, UTRN, VAMP4, VANGL1, VASH2, VASP, VCL, VCPKMT, VEGFC, VEPH1, VEZT, VGLL4, VPS29, VPS35, VPS35L, VPS52, VSIR, VSTM4, VTA1, VTN, WARS1, WASF3, WDR1, WDR24, WDR41, WDR77, WDR86, WHAMM, WHRN, WIPI1, WLS, WNK4, WNT1, WNT10A, WNT2, WNT4, WSB2, WT1, WTAP, XAF1, YAP1, YIPF6, YPEL1, YPEL4, YRDC, YTHDC2, YWHAB, YWHAH, YWHAZ, YY1, ZBED1, ZBED3, ZBTB16, ZBTB33, ZBTB38, ZBTB46, ZC3H14, ZC3H7A, ZC3H7B, ZC3HC1, ZC4H2, ZCCHC2, ZCCHC7, ZDHHC14, ZDHHC2, ZDHHC6, ZFHX4, ZFTA, ZFYVE27, ZHX1, ZHX2, ZMAT4, ZMYM4, ZMYM6, ZNF117, ZNF135, ZNF154, ZNF226, ZNF230, ZNF24, ZNF277, ZNF300, ZNF331, ZNF365, ZNF37A, ZNF397, ZNF436, ZNF439, ZNF451, ZNF468, ZNF469, ZNF480, ZNF512, ZNF513, ZNF561, ZNF562, ZNF567, ZNF570, ZNF585A, ZNF594, ZNF605, ZNF608, ZNF621, ZNF655, ZNF672, ZNF69, ZNF703, ZNF711, ZNF772, ZNF789, ZNF805, ZNF836, ZNF880, ZNFX1, ZRANB1, ZSCAN26, ZSCAN9, ZUP1, ZWILCH, ZWINT, ZXDC
